Gene lists read by software from the paper's tables and supplementary files (Rummagene). Names were converted to human gene symbols, whatever the organism studied; row order is not kept.

Genes (7): ADA AK2 BTK FOXN1 IKZF1 IL2RG JAK3
Column: jhi_20260083_tables3.docx-0-Gene

Paper: PMC13521547
